Paper: PMC13813478
Gene lists read by software from the paper's tables and supplementary files (Rummagene). Names were converted to human gene symbols, whatever the organism studied; row order is not kept.

Column: v1.xml-Table_2-Gene_symbol
Genes (9): PPIA TMPO PTMA TMSB4X TMSB15B TMSB15A ACTB GAPDH TMSB10
